Gene lists read by software from the paper's tables and supplementary files (Rummagene). Names were converted to human gene symbols, whatever the organism studied; row order is not kept.

Genes (91): KLF6, PARL, BTG2, BTBD6, RPS15, JOSD1, POLR1D, LDHA, ZNHIT1, PMF1, EIF4EBP2, UQCR10, SNU13, ATP5MC2, XRCC6, GLA, LITAF, CTNNBL1, PPP6C, TERF2IP, ANXA7, PRR13, RSPH3, PPIAL4A, COL6A1, WWC3, EIF4E2, RPL7A, ARPC2, UBA52, HBA2, RPS10, PSMB6, GPN1, PITPNB, TST, PPA1, CTDNEP1, PGAM1, RPL12, CSTB, IER3, PID1, BLVRB, MRPL27, MRPL20, PRDX1, NDUFA3, EEF1A1, RNF135, MAFB, CRYL1, RPL10L, TPT1, GSTO1, COPZ1, COX4I1, PPIA, EIF3I, GNG10, GNG5, UBB, RBMS1, RPL10A, ATIC, RPS28, ISCU, RPS19, RPS6, COA3, RPS5, RANGRF, EMC4, RPL18A, BRI3, SAT1, ID2, STING1, MPST, FAM89B, ADI1, C12orf75, RPL18, RPLP2, GBP3, SORBS3, PSMC1, PHPT1, DAP3, RPL19, SERPINB6
Column: Supplementary_Data2.xlsx-g2_VS_g1_p005fc2_m-Unnamed_18
Caption: heatmap (Fig. 1C). Additional detailed information on the 140 upregulated genes is presented in **Table SI**  Supporting Data

Genes (93): ESF1, SFPQ, RHBDL1, H2BC15, TCFL5, PHIP, SPI1, RALY, SMIM35, TBC1D10B, JUN, WDR93, MGLL, CEP85, ST6GALNAC5, RPL7, GPSM3, MAP3K6, NPIPA5, LIN9, ARL6IP4, SYNGR4, CTSL, ATG4B, HOPX, CWC27, DCAF13, ZNF763, MED19, MED13, PDXK, RUNX1, BNIP3L, VSX1, SLC22A7, GDI2, ECHDC1, PFDN4, MROH7, BCLAF1, POLR2K, YTHDF3, RNF31, TBC1D31, ODF2L, MEX3D, NISCH, SLC51B, ANGPT4, RNF150, WASHC1, UQCRB, HMGB3, KIAA1143, C19orf44, KCP, ORC4, CFAP97D1, WNT10B, COG8, S100A5, FAM229A, TNRC6C, ERBIN, BEST3, ASPH, UMAD1, ANKRD11, CBX5, STXBP6, PIN4, CDC42SE1, SRGAP3, HACD3, SBNO2, CTU1, PROM2, PIK3R5, RPL39, MRPL42, ZC3H10, RSL24D1, EEF1E1, RBIS, SCARF2, NFKBIL1, EIF3E, LRRFIP1, GSG1, FIBCD1, MLF1, IGFBPL1, NLGN2
Column: Supplementary_Data3.xlsx-g2_VS_g1_p005fc2_m-Unnamed_18
Caption: Table SI, and the detailed information on the 224 downregulated genes is presented in **Table SII**  Supporting Data

Genes (9): SMAD3, TWIST1, JUND, SPDEF, FOS, HTT, SMAD7, SREBF1, HR
Column: Supplementary_Data6.xlsx-Sheet1-Table_SV
Caption: factor 1, SMAD3, Fos proto-oncogene AP-1 transcription factor subunit and huntingtin were also identified (**Table SV**)  Supporting Data

Genes (9): RALY, APPL1, RUNX2, PROM1, TST, GAPDH, COA3, TERF1, COL6A1
Column: ol-22-04-12954.nxml--Gene
Caption: data were analyzed using the 2−∆∆Cq method (23). The primer sequences are listed in **Table I**  Sequences of primers used in the present studyGAPDHALPRUNX2COA3APPL1COL6A1TERF1TSTCD133RALYProminin2

Paper: PMC8358737
